Source: Rummagene, which extracts columns of genes from supplementary tables. Genes are given as human symbols even where the study used another organism, and not in the table's order.

Genes (5): F3, F2, AMACR, FMOD, RGN
Column: viruses-14-00322.nxml--Primer_Name
Caption: as template and specific primers (F1 and RM, F2 and RM, F3 and RM, **Table 1**)  Primers for polymerase chain reaction used to obtain DNA template for sgRNA M. The underlined nucleotide residues are the polymerase T7 promoterFMRMF1F2F3FCRCM13F

Paper: PMC8878378
